Gene lists read by software from the paper's tables and supplementary files (Rummagene). Names were converted to human gene symbols, whatever the organism studied; row order is not kept.

Genes (374): ABTB2, ACSM1, ADA2, ADAMTS2, ADAP2, ADPRH, AGRN, AGTPBP1, ALOX15B, ALPL, AMPH, AOC1, APMAP, APOBEC3F, ARG1, ARHGEF10L, ARMC12, ASCL2, ASPH, ATF3, ATF5, ATP10A, ATP2C2, ATP9A, AXL, BAIAP3, BATF2, BATF3, BCL2L14, BEND7, BLNK, BLVRA, BMX, BRCA2, BST2, C17orf67, C1QA, C1QB, C1QC, C1orf226, C2, C4BPA, CA4, CACNA1A, CALHM6, CAMKK1, CASS4, CBR1, CBS, CCL2, CCL8, CCNJL, CCRL2, CD177, CD300E, CD300LD, CDHR5, CDK18, CDK5R1, CDKN1A, CDKN1C, CEACAM4, CES1, CFAP45, CFAP92, CLDN23, CLEC4F, CMKLR1, CMPK2, CMTR1, CNP, CNTNAP3, CNTNAP3B, COL9A3, CPD, CR1, CRISPLD2, CSGALNACT1, CTSL, CXCL10, CXCL11, CXCL17, CYP2J2, DAAM2, DACH1, DDIT4, DDO, DEFB1, DGAT2, DHX58, DNAAF1, DOK4, DPEP3, DPY19L3, DSC2, DUSP5, DZIP1L, ECHDC3, ELAPOR1, ELOVL3, ENTPD2, EPCAM, EPHB2, EPSTI1, ERICH3, ERLIN1, ETV7, EXOC3L1, FAP, FBXO39, FKBP5, FMNL2, FRMD3, FXYD6, GADD45A, GALM, GALNT14, GAS6, GBP4, GCH1, GLIS2, GOLM1, GPBAR1, GRAMD1B, GRB10, GRIN2D, GRIN3A, HEG1, HERC5, HERC6, HES4, HESX1, HLA-DRB5, HMGB2, HPGD, HSPB1, HSPB9, ICAM2, IDO1, IFI27, IFI35, IFI44, IFI44L, IFI6, IFIH1, IFIT1, IFIT2, IFIT3, IFIT5, IFITM3, IGF1R, IGFBP4, IL18R1, IL18RAP, IL1R1, IL1R2, IL1RN, IL27, IL33R, IL4I1, INHBB, INKA2, IRAK3, IRF7, IRS2, ISG15, ISG20, ITGB4, JUP, KAZN, KBTBD7, KCNE1, KCTD14, KCTD19, KIAA1958, KIF27, KLF14, KLHDC7B, KLHL2, KLK1, KMO, KREMEN1, LAG3, LAMP3, LAP3, LGALS3BP, LGALS9, LHX4, LIF, LILRA4, LILRB1, LILRB4, LMO2, LY6E, LYPD2, MAFB, MANSC1, MAOA, MATCAP1, MBOAT2, MDK, MGAM, MME, MMP9, MOV10, MS4A14, MS4A4A, MS4A7, MSR1, MT2A, MX1, MX2, MYOF, NCOA7, NECAB1, NEURL1, NEXN, NFKBIE, NHSL1, NKAIN1, NKD1, NOS1AP, NR2E1, NR4A1, NR6A1, NSUN7, NT5C3A, OAS1, OAS2, OAS3, OASL, OLAH, OPLAH, ORM1, OTOF, OTX1, P2RY6, PADI4, PANX2, PARP10, PARP12, PARP14, PCOLCE2, PCSK9, PDZD8, PER1, PFKFB2, PGAP1, PGLYRP1, PHF24, PHLDA2, PHTF1, PI3, PI4K2B, PKD2L1, PLA2G4C, PLAC8, PLIN4, PLXNB2, PML, PNPT1, PPM1K, PRR5, PTPRO, PTPRU, PXYLP1, PYGL, RAB36, RAP1GAP, RASGEF1B, RASGRP3, RBMS2, RFLNB, RFX2, RGL1, RGL4, RGS2, RIGI, RIN2, RMI2, RNASE1, RNASE2, ROPN1L, RPH3A, RRAS, RSAD2, RSPH14, RTCB, RTL5, RTP4, RUBCN, RUFY4, S1PR2, SAMD4A, SAMD9, SAMSN1, SAP30, SCARB2, SCIMP, SDC3, SDSL, SEPTIN4, SERPING1, SHFL, SIGLEC1, SLC11A1, SLC12A3, SLC12A8, SLC27A3, SLC6A12, SLC8A2, SLC9D1, SMAD3, SMTNL1, SOCS1, SP140, SPATC1, SPATS2L, SRGAP2, SRPK1, SSTR3, ST3GAL5, ST6GALNAC3, STAC3, STAP1, STAT2, STXBP5, SULT1B1, SYNPO2, TCF4, TCN2, TENM1, TENT5A, TFEC, TGFA, TGM1, THBD, TIMM10, TLR7, TMEM123, TMEM150B, TMEM229B, TMEM252, TMEM255A, TMEM268, TMEM51, TMIGD3, TNFSF10, TOR1B, TPPP3, TPST1, TRIB2, TRIM9, TRPM6, TTC21A, UBE2L6, UBQLNL, USP18, VAMP5, VNN1, VSIG10L, VSIG4, VWA3B, WARS1, XAF1, ZBP1, ZBTB16, ZDHHC19, ZFYVE26, ZNF354A, ZNF366, ZNF608, ZNF703, ZNG1B
Column: Table_5.csv--ENSEMBL_gene_ID
Caption: about their functions, see discussion. The complete list of DEGs can be found in **Table S5**  Click here for additional data file

Genes (428): ABCB9, ACSL1, ADIPOR1, ALAS2, ALDH1L2, ALPL, ANK1, ANKRD36, ANKRD36B, ANKRD36C, ANXA3, AP1S2, AQP1, AQP10, AQP9, ARHGAP42, ARL17A, ARPC5, ASPM, ATOX1, ATP5MC1, AURKB, B4GALT2, B9D1, BAG1, BBOF1, BCAM, BCL2L1, BEND2, BFSP2, BHLHA15, BHLHE41, BIRC5, BLNK, BMP8B, BOLA3, BTNL8, BUB1, C14orf132, C1QA, C1QB, C1QC, C1orf167, C9orf78, CABP5, CAV1, CCDC134, CCDC141, CCN3, CCNB1, CCNB2, CCNJL, CCR10, CD163, CD27, CD38, CD79A, CDC20, CDC25A, CDC34, CDC45, CDC6, CDCA2, CDCA3, CDCA5, CDK1, CDKN2A, CDKN2D, CDT1, CENPA, CENPE, CENPF, CENPI, CENPM, CEP128, CEP295NL, CFAP45, CHAC1, CHD9, CHPF, CHPT1, CIT, CLEC2L, CLEC4E, CLEC7A, CLSPN, CMTM6, CNKSR1, COBLL1, COL5A3, CPNE5, CXCL5, CXCR2, CYBRD1, CYP27A1, DENND5B, DERL3, DIAPH3, DMTN, DTL, DUSP1, DYNC2I2, E2F8, EAF2, ECE2, EEA1, ENAM, ENKUR, ENTPD2, EPB42, ESF1, ESPL1, EXO1, F2RL1, FABP5, FAXDC2, FBXO7, FCER1A, FCRL5, FKBP11, FKBP8, FOLR3, FOXM1, FOXO4, FPR2, FPR3, GADD45A, GAS6, GATA1, GCA, GINS2, GLCCI1, GLDC, GLIS2, GLRX5, GMPR, GNAZ, GNG11, GPR146, GPR52, GPRC5D, GTSE1, GYPC, H1-2, H1-3, H1-4, H1-5, H2AC12, H2AC13, H2AC14, H2AC16, H2AC20, H2AC21, H2AC8, H2AX, H2BC10, H2BC13, H2BC14, H2BC15, H2BC17, H2BC18, H2BC3, H2BC6, H2BC7, H2BC9, H3C1, H3C11, H3C12, H3C13, H3C7, H3C8, H4C13, H4C16, H4C2, H4C3, H4C4, H4C5, H4C6, HBA1, HBA2, HBG2, HBQ1, HDC, HID1, HJURP, HPDL, HSP90B1, HSPA1A, HSPG2, IFI27L1, IFIT1B, IFNGR1, IFT56, IGFBP3, IGLL5, IL13RA1, IL18RAP, IL1R1, IL1RAP, INHBB, IRAG1, IRF4, ISOC2, ITM2C, JCHAIN, KCNA2, KCNA3, KCNN3, KCTD14, KEL, KIF11, KIF14, KIF18B, KIF2C, KIF4A, KIFC1, KLC3, KLF1, KLHL14, KLK1, KMT2C, KNDC1, KNL1, KREMEN1, KRT1, LAG3, LAMC1, LARP1B, LMAN1, LOC102724594, LYPD2, LYSMD2, MAK, MANF, MAP3K7CL, MATR3, MCM10, MELK, MFSD2B, MIMS2, MIXL1, MKI67, MME, MPP1, MPZL1, MRC2, MRPL40, MT1E, MTDH, MXI1, MXRA7, MYBL2, MYCBPAP, MYDGF, MYL4, MYL6B, MYO1D, MZB1, NAMPT, NAPSA, NBEAL1, NCAPG, NCAPH, NEB, NECAB2, NEIL3, NFIL3, NLRP6, NME1, NPW, NRG1, NT5DC2, NUGGC, NUSAP1, ODAD4, OPTN, OR2W3, OR52K1, OR52K2, OSBP2, OSBPL10, OTX1, P2RY6, PAGE2B, PARM1, PBX1, PCSK1N, PDK4, PDZD4, PDZK1IP1, PF4V1, PGM5, PHGDH, PHIP, PHOSPHO1, PID1, PIF1, PKMYT1, PLA2G2D, PLAAT2, PLEK2, PLK1, PLK4, PNOC, POLE2, POLQ, POMK, POU2AF1, PPIB, PRDX4, PROK2, PROS1, PRSS21, PTTG1, PYCR1, QPCTL, RAB3IL1, RALB, RAP1GAP, RCCD1, RECQL4, RGS16, RGS18, RGS2, RGS6, RHCE, RNASE2, RNF10, RRM2, RTN1, RUNDC3A, SCAPER, SCGB3A1, SDC1, SDCBP, SDF2L1, SEC11C, SEC24A, SELENBP1, SETBP1, SFRP2, SGIP1, SGO1, SH3BGRL2, SHCBP1, SHISA7, SIX5, SKA1, SKA3, SLC16A14, SLC23A1, SLC24A3, SLC25A37, SLC25A39, SLC2A5, SLC40A1, SLC4A1, SLC5A9, SLC6A8, SMIM24, SNCA, SPAG4, SPATA20, SPATC1L, SPATS2, SPC24, SPC25, SPTB, SPX, SRM, SSR4, STIL, STRADB, TEDC2, TERT, TESC, THEM5, TICRR, TIMD4, TK1, TLR2, TMEM256, TMEM63C, TMOD1, TMPPE, TMPRSS9, TNFRSF13B, TNFRSF17, TNS1, TOP2A, TOP6BL, TP73, TPX2, TRAIP, TREM1, TRIM10, TRIP13, TROAP, TSC22D3, TSHR, TSPAN5, TTC34, TTN, TUBB2A, TUBG1, TULP4, TXNDC5, UAP1, UBB, UBE2T, UBXN6, UCHL1, USP9Y, UTY, VWCE, WDR62, WFS1, XBP1, XRCC2, YBX3, ZBED6, ZBTB20, ZBTB32, ZFY, ZNF354A, ZNF460, ZNF593, ZWINT
Column: Table_8.csv--ENSEMBL_gene_ID
Caption: including healthy controls. This identified 429 DEGs specific for DENV infection (Figure 7A and **Table S8**)  Click here for additional data file

Genes (234): ABHD2, ACTA2, ADGRE3, ADORA3, AGRN, ALOX15B, ALPL, AMPD2, APOBEC3F, AREG, ARG1, ASPH, ATF3, ATF5, AXL, BAIAP3, BATF2, BCL2L14, BLVRA, BRCA2, BST2, C1QA, C1QB, C1QC, C2, C4BPA, CA4, CACNA1A, CALHM6, CAMK1D, CASS4, CBR1, CCL2, CCL8, CCNJL, CCRL2, CD177, CD300E, CD300LD, CDCA5, CDK18, CDK5R1, CDKN1A, CDKN1C, CES1, CFAP45, CFAP92, CMC2, CNP, CNTNAP3, CNTNAP3B, CORIN, CR1, CTSL, CXCL10, CYBRD1, DACH1, DEFB1, DGAT2, DHX58, DLGAP5, DOK4, DPEP3, DSC2, DTL, DUSP1, DUSP5, ECHDC3, ELOVL3, ENTPD2, EPHB2, EPSTI1, ETV7, EXOC3L1, FBXO39, FKBP4, FKBP5, FOSL1, GADD45A, GALM, GAS6, GBP4, GGT5, GINS2, GPBAR1, GRAMD1B, GRAMD1C, GRB10, GRIN2D, GRIN3A, HDC, HERC6, HES4, HESX1, HPGD, HSPB1, HSPB9, IFI27, IFI44L, IFIH1, IFIT1, IFIT3, IGF1R, IL1R1, IL1R2, IL1RAP, IL1RN, IL33R, IL4I1, IL5RA, INHBB, INKA2, IRAK3, IRF7, IRS2, ISG15, ISL2, ITGB4, JPH4, JUP, KAZN, KBTBD7, KCNE1, KCNH3, KCTD14, KIF27, KLHDC7B, KLHDC8B, KLHL2, KREMEN1, LAG3, LAMP3, LAP3, LGALS3BP, LIF, LOC102724594, LY6E, MAK, MATCAP1, MDK, MGAM, MME, MOV10, MPZL1, MS4A4A, MT1E, MT2A, MX1, NCAPG, NCOA7, NEBL, NECAB2, NEXN, NFXL1, NR6A1, NSUN7, OAS1, OAS2, OAS3, OASL, OPLAH, OTOF, OTX1, P2RY6, PCBP3, PDZD8, PER1, PFKFB2, PGAP1, PGLYRP1, PHF24, PHLDA2, PHOSPHO1, PI3, PKP2, PLAC8, PLB1, PLIN5, PTPRU, PXYLP1, PYGL, RAB36, RELL1, RFLNB, RFX2, RIN2, RMI2, RNASE1, RRM2, RSAD2, RSPH14, RTP4, RUFY4, SAMD4A, SAMSN1, SDC2, SDC3, SDSL, SEPTIN4, SERPING1, SGMS2, SIGLEC1, SLC11A1, SLC12A8, SLC9D1, SLPI, SMTNL1, SORL1, SPATS2L, SPP1, SSTR3, STAC3, STAP1, TBC1D14, TCN2, TFEC, THBD, TIMM10, TLR7, TMEM150B, TMEM255A, TMEM51, TMIGD3, TMT1B, TNFSF10, TRIM9, TTC21A, TUBB2A, UBE2S, UBQLNL, USP18, VAMP5, VNN1, ZBTB16
Column: Table_6.csv--ENSEMBL_gene_ID
Caption: about their functions, see discussion. The complete list of DEGs can be found in **Table S6**  Click here for additional data file

Paper: PMC8578928
